Gene lists read by software from the paper's tables and supplementary files (Rummagene). Names were converted to human gene symbols, whatever the organism studied; row order is not kept.

Genes (400): UTS2R, FOXL1, VASH2, DLGAP5, HBE1, GLRX3, ADCY10, BECN2, CARD11, GAREM2, NDRG1, CD84, CHAD, OR2T5, ENGASE, USP7, ID4, COL6A5, PTPN18, FZD10, KCNQ2, CLIP3, CSRNP3, CCN4, SSBP2, SFXN3, CD7, INHBA, FAM228B, IRX1, SLC2A4RG, MICALL2, CELF3, ZC3H4, CLEC1A, IQSEC1, TMEM132B, RPS6KA1, TNFAIP8L2-SCNM1, MTHFD1L, STEAP4, MMP16, ETS1, SMAD6, OR2L13, CRTC3, PCBP3, OR1C1, ZNF311, ATXN1, SLC30A8, DLGAP1, KCNQ5, FXYD6, TSPAN5, SSTR5, RASSF1, EVL, CCND1, IFNGR2, ARHGAP25, MUC5B, LYPD3, HIVEP3, SIGLEC15, S100A8, TBX15, PDPN, SHANK3, LCE1A, CCDC62, OR13G1, ACSF2, SFN, AIFM2, DPP6, SLC8A1, HSPA9, GJB6, SYNPO, LDHB, LUC7L3, BTG2, PTGER4, HSPB1, SKIL, CLDN15, ALOX12, GRXCR1, COL6A3, RIMS2, HPD, KCNN3, APOA5, KRT76, ASIC2, TIMP2, GPX4, BRINP2, FOXC1, COL20A1, MPZ, COL1A2, DIRAS1, CDH18, ALKAL2, LRRC4, PTK2B, LAMP1, VWA5B1, H3C7, RGMA, NOC4L, PXDN, SATB2, NPTX1, ZSCAN30, GNRH2, CX3CR1, GFOD1, SMIM21, RUNX1, PODXL, ADAP1, NPTN, TAS2R1, ZNF154, LMNTD1, LYNX1, BMERB1, PACS1, PPP1R14A, MAGOHB, KCNQ1, AGO2, CCND3, GSTP1, DSE, HOXA13, TPO, SFSWAP, RNF135, ZNF682, KCNA3, CDK6, SLIT2, DNMT3A, LAT2, TMEM8B, RBFOX1, OR10K2, RCVRN, AKAIN1, OR6F1, OR51B4, SHISA4, POT1, SNTG2, RASSF5, BDH1, GJD2, ACSS1, FPR1, DST, IGFLR1, BUD13, KRT32, NUDT16L1, HOXA1, ARHGAP39, DNM3, STEAP3, RAP1GDS1, CHRNB3, UBE4B, SPHK2, ITGA2, TDRD10, CDH4, OSR2, MARK1, TAFA5, OLFM3, RARA, ANKRD63, RXRA, UNCX, GP6, TCN1, CRTC2, ZNF385D, LY6D, MAP3K7, ISL2, ST8SIA3, PRDM1, MAP9, BAIAP2L2, NSG1, PPP1R13L, TM2D3, EPHA4, BICD1, NPBWR1, OR2M3, MAP3K8, SLC51B, CDH9, ZNF648, NEUROD6, PSD4, URI1, GALNT2, MLH1, TFAP2D, TTPAL, LOXHD1, TCF24, UNC80, RBP5, ZSCAN1, WIZ, TAMALIN, NKX1-1, PLAC8, SPACA3, TMEM18, AARD, USP36, GALNT15, EGLN2, C16orf54, MT1E, NELL1, JAKMIP3, SPP1, MRTFA, MAP6D1, TLX1, NQO1, EPSTI1, GNA12, ENDOD1, ACTRT2, TRIM46, HLA-DMB, SERPINB5, FREM2, PRKACA, ZP4, PLTP, ARL4C, CACNA2D3, PRDM14, TET1, PREX1, CFAP61, MGMT, STK10, SYT9, TBCC, FCGR2A, APC, TMEM163, PFN3, LCN1, ZNRF2, TM6SF1, HEXD, IFITM1, CLDN10, OTX1, LELP1, PABPC4L, CFTR, MSI2, PPP1R15A, JPH3, IVL, H4C6, HPX, TMEM143, CD1C, NKX6-2, TTC14, RND2, DEFB118, ADAM12, PGGHG, TRAF5, SPDYA, LSP1, ADGRL3, FOXE1, QSOX1, DAW1, BASP1, PENK, PHACTR1, MARCO, CDC7, EZR, RGS12, ZC3H12D, CHGA, WFDC11, CHRNA4, PRXL2C, KLHL6, TLX3, TWIST1, IL21R, ELFN2, CUX1, HBQ1, PAQR3, C14orf180, USP44, SCG5, CHMP6, S100A3, SPRR1A, ZNF536, C1orf21, KCNS2, CFAP100, NOLC1, C17orf58, AKR1B1, CTTN, PCDH8, WIPF1, CHRM3, C11orf87, KCNA5, FAM171A1, AMIGO3, DYRK1A, TXNL4A, RECQL5, IRX2, ABCC2, SELENOO, SLC27A1, NMS, MMRN2, RSPH9, H2BC14, SH3YL1, EXT1, FCRL2, GRM4, CDC42BPB, H3C8, FCRL3, CLEC11A, LCE3D, PLEKHG4B, LTA, PTGDS, B4GALT4, SPRR2A, FAT1, GPR35, GREM2, GRHL2, CTBP2, BIN1, ZSWIM6, MYO1G, SLC27A5, OR51L1, DIAPH1, ILDR2, BMP4, KIAA0930, PCGF3, KIR3DL2, DNASE2, CAVIN2, DGKE, SPACA7, OR1D4, SPTBN2, SLC25A47, PCCB, CRYGD, CDC42EP4, TSPYL5, PRRT1, TUBGCP5, RAMP1, DUOXA1, NFATC1, LRRC71, SOCS2, SPRR4, CFAP90, F5, KCNA7
Column: HEP4-6-1753-s001.docx-0-Gene
Caption: Eclipse platform was used to evaluate methylation patterns of cfDNA at target sites (Table **S1**)  Supplementary Material  Click here for additional data file

Paper: PMC9234637
